Source: Rummagene, which extracts columns of genes from supplementary tables. Genes are given as human symbols even where the study used another organism, and not in the table's order.

Genes (14): TRAF2 CASP3 CASP2 CASP10 CASP8 BCL2 CASP9 BIRC3 CRADD FADD GAPDH CFLAR TNFRSF1A RIPK1
Column: etm-28-01-12586.nxml-Table_I-Gene_symbol

Paper: PMC11168035
